Source: Rummagene, which extracts columns of genes from supplementary tables. Genes are given as human symbols even where the study used another organism, and not in the table's order.

Genes (5): SCNN1A, FEN1, TFRC, GP1BB, PRR11
Column: srep07628.nxml--Centre
Caption: single centres. Also, that centres are from the same family cannot fully be established (**table 13**)  Metrics of induced subgraphs of Co-expression networkTFRCGP1BBSCNN1AGNAS, HAB1PRR11FEN132 GENES

Paper: PMC4342563
